Paper: PMC9266629
Gene lists read by software from the paper's tables and supplementary files (Rummagene). Names were converted to human gene symbols, whatever the organism studied; row order is not kept.

Column: DataSheet_1.xlsx-Table_S1-Symbol
Caption: Validated ferroptosis driver and suppressor genes were collected from the FerrDb (**Table S1**)  Click here for additional data file
Genes (138): GPX4 SRC MIOX EMC2 PANX1 TFRC LONP1 CS SCD CDKN1A TFR2 HSF1 BECN1 SCP2 ALOX15 TNFAIP3 CD44 YY1AP1 SLC1A5 ATF4 IREB2 FTH1 MT1G NFE2L2 HIF1A GOT1 BID DPP4 NQO1 ALOX12B ATG5 EPAS1 GCLC TP53 CDKN2A MAPK1 HELLS MTOR VDAC2 ACSL3 CISD2 ATG13 KEAP1 FADS2 FTMT SAT1 SOCS1 PRKAA2 CAV1 ACSF2 ATG7 CDO1 SLC38A1 ATF3 MAPK8 SLC40A1 PHKG2 LAMP2 NOX4 RB1 CHMP6 ACVR1B ZFP36 PIK3CA IFNG STAT3 CISD1 TP63 AKR1C3 NFS1 LPCAT3 HSPA5 ATG3 CBS BAP1 ISCU ULK1 BMAL1 ANO6 TMBIM4 NF2 ULK2 FLT3 PEBP1 PRDX6 SESN2 MYB CARS1 PGD IDH1 MAPK14 AIFM2 PROM2 SLC7A11 MUC1 ENPP2 PML ACSL4 ALOX15B PRKAA1 G6PD MTDH EGFR ATP5MC3 BACH1 TGFBR1 ELAVL1 MAPK3 TF SLC3A2 LPIN1 MAPK9 ALOXE3 NCOA4 HMOX1 ALOX12 AKR1C1 HSPB1 AKR1C2 ATM GCH1 CHAC1 EGLN2 SQSTM1 ZEB1 BRD4 HMGB1 RPL8 HILPDA FANCD2 ALOX5 FH CA9 OTUB1 ABCC1 CHMP5 GLS2 TLR4

Column: DataSheet_1.xlsx-Table_S1-HGNC_ID
Caption: Validated ferroptosis driver and suppressor genes were collected from the FerrDb (**Table S1**)  Click here for additional data file
Genes (139): ACVR1B MAPK1 HSPB1 ACSF2 HMGB1 SQSTM1 TLR4 BAP1 RB1 ABCC1 CBS HSF1 ISCU FANCD2 ATG7 GCH1 HMOX1 ATG3 ATF4 SLC7A11 AKR1C3 CS MTDH ATP5MC3 SLC1A5 BID ULK1 GPX4 BECN1 CA9 IDH1 MUC1 ZEB1 TFRC LONP1 SLC38A1 G6PD CARS1 IFNG PEBP1 MAPK9 CD44 ELAVL1 CAV1 TAFAZZIN PGD MYB CHAC1 ACSL4 SCP2 NFE2L2 CDKN2A GCLC ZFP36 YY1AP1 ALOX15 CHMP6 SLC40A1 BACH1 AKR1C1 CHMP5 FTH1 PIK3CA DPP4 TP53 LAMP2 OTUB1 LPCAT3 FADS2 BMAL1 PML AIFM2 SCD ATM FH NOX4 NFS1 SESN2 PHKG2 PRKAA1 MTOR KEAP1 CDO1 TMBIM4 TP63 EMC2 CDKN1A NQO1 ULK2 VDAC2 ATG5 FTMT RPL8 NCOA4 SLC3A2 ALOXE3 CISD1 TF PRKAA2 EGLN2 MAPK8 ANO6 TNFAIP3 SRC PRDX6 ENPP2 HILPDA GOT1 TFR2 MT1G HIF1A IREB2 MAPK3 ALOX12B FLT3 EPAS1 TGFBR1 GLS2 HELLS ACSL3 NF2 SOCS1 STAT3 PROM2 ALOX12 MAPK14 ALOX15B PANX1 BRD4 ATG13 EGFR LPIN1 ATF3 CISD2 AKR1C2 HSPA5 ALOX5 SAT1 MIOX

Column: DataSheet_1.xlsx-Table_S4-Gene
Caption: Validated ferroptosis driver and suppressor genes were collected from the FerrDb (**Table S1**)  Click here for additional data file
Genes (8): STK4 GIT2 ZNF490 ITSN2 ACTB CBL FXYD5 RPS6KA3
